Paper: PMC11036571
Gene lists read by software from the paper's tables and supplementary files (Rummagene). Names were converted to human gene symbols, whatever the organism studied; row order is not kept.

Column: 12864_2024_10242_MOESM1_ESM.xlsx-Sheet1-Unnamed_1
Genes (11): ACTN4 ACTR3 ARPC5 ATG3 CCNB1 CHUK ITGA5 NFKB2 PCNA PTGS2 TRAF2
